Paper: PMC9160101
Gene lists read by software from the paper's tables and supplementary files (Rummagene). Names were converted to human gene symbols, whatever the organism studied; row order is not kept.

Column: 11095_2022_3267_MOESM2_ESM.docx-0-Table_S1_Probe_Substrates_and_Prototypical_Inhibitors_Used_for_CYP_Inhibition_Assays
Caption: To evaluate time-dependent inhibition of CYP activity, ulotaront or SEP-383**1**  Supplementary file2 (DOCX 253 KB)
Genes (9): CYP1A2 CYP2A6 CYP2B6 CYP2C19 CYP2C8 CYP2C9 CYP2D6 CYP2E1 CYP4A11

Column: 11095_2022_3267_MOESM2_ESM.docx-1-Table_S2_Probe_Substrates_and_Prototypical_Inhibitors_for_Transporter_Assays
Caption: To evaluate time-dependent inhibition of CYP activity, ulotaront or SEP-383**1**  Supplementary file2 (DOCX 253 KB)
Genes (7): ABCB11 ABCG2 SLC22A8 SLC47A1 SLC47A2 SLCO1B1 SLCO1B3
